Gene lists read by software from the paper's tables and supplementary files (Rummagene). Names were converted to human gene symbols, whatever the organism studied; row order is not kept.

Genes (50): ADRA1B, ADRB1, ADRB3, C3AR1, CALCR, CRHR1, CXCR4, FFAR1, GHSR, GIPR, GLP1R, GPR146, GPR150, GPR151, GPR176, GPR19, GPR26, GPR63, GPR68, GPR75, GPR83, GPR88, GPRC5B, HTR2C, LPAR1, MC2R, MC4R, NMUR2, NPBWR1, NPFFR1, NPFFR2, NPY1R, NPY2R, NPY5R, NTSR1, NTSR2, OPRL1, OXTR, PRLHR, PROKR1, PTGER1, PTGER2, PTGER3, PTGER4, QRFPR, SSTR1, SSTR2, SSTR3, SSTR5, TRHR
Column: CTM2-12-e1091.nxml--Unnamed_1
Caption: luciferase activity. We found that both constitutive activity and PEG2‐inducible activity of PTGER2 and PTGER**4**  Statistical analysis of antagonist inhibited GPCR activity in the presence of different doses of MRAP1 or MRAP2ADRA1BADRB1ADRB3C3AR1CALCRCRHR1CXCR4GHSRGIPRGPR146GPR150GPR151GPR176GPR19GPR26GPR63GPR75GPR83GPR88GPRC5BHTR2CLPAR1MC2RMC4RNMUR2NPBWR1NPFFR1NPFFR2NPY1RNPY2RNPY5RNTSR2OPRL1PRLHRPROKR1PTGER1PTGER2PTGER3PTGER4QRFPRSSTR2SSTR3SSTR5TRHRGPR68NTSR1OXTRSSTR1

Genes (48): ADRA1B, ADRB1, ADRB3, C3AR1, CALCR, CRHR1, CXCR4, GHSR, GIPR, GPR146, GPR150, GPR151, GPR176, GPR19, GPR26, GPR63, GPR68, GPR75, GPR83, GPR88, GPRC5B, HTR2C, LPAR1, MC2R, MC4R, NMUR2, NPBWR1, NPFFR1, NPFFR2, NPY1R, NPY2R, NPY5R, NTSR1, NTSR2, OPRL1, OXTR, PRLHR, PROKR1, PTGER1, PTGER2, PTGER3, PTGER4, QRFPR, SSTR1, SSTR2, SSTR3, SSTR5, TRHR
Column: CTM2-12-e1091.nxml--Gene_name

Paper: PMC9619224
